Paper: PMC9359731
Gene lists read by software from the paper's tables and supplementary files (Rummagene). Names were converted to human gene symbols, whatever the organism studied; row order is not kept.

Column: can-21-2556_supplementary_data_suppst.xlsx-ST3_-Driver_Frequency_in_Cohort-Gene; can-21-2556_supplementary_data_suppst.xlsx-ST5_-Percentage_of_drivers-Gene
Caption: Click here for additional data file
Genes (96): ABL1, ABLIM1, ACVR1B, AKAP9, APBB1, AQP7, ARHGAP8, ARID1A, ARID2, ATF7IP, ATP2B1, ATP7A, BAP1, BCOR, BRAF, BRCA2, C2orf76, CACNA1C, CAMKK1, CC2D2A, CCDC66, CDK18, CDKN2A, CHD4, CPED1, CPT1A, DBNDD2, DCHS1, ECE2, EHHADH, ELF3, EPHA2, ERBB2, ERBB3, ESRRA, ETV6, FAM174B, FH, FN1, FZD2, GPR162, GSTP1, HEATR3, HELZ, HRCT1, IDH1, IDH2, IL1R1, ITPR2, ITPR3, KRAS, KRTAP12-1, MME, MSR1, MTCH2, NCOR1, NF2, NOTCH2, NPRL3, NRAS, PBRM1, PHF20L1, PIK3CA, PIK3R1, PLCH2, PLK2, PLXNB2, RASA1, RB1, RBMX, RBMXL1, REV1, REXO4, RNF31, RNF43, RPS29, SDK1, SETD2, SF3B1, SMAD4, SMU1, SNRPN, SPANXD, STK11, TBC1D8B, TGFBR1, THBS1, TIMCC, TMTC1, TMTC4, TP53, TTC8, WDR62, ZFP36L2, ZNF181, ZNF317

Column: can-21-2556_supplementary_data_suppst.xlsx-ST3_-Mutations_in_Driver_Genes-Gene
Caption: Click here for additional data file
Genes (94): ABL1, ABLIM1, ACVR1B, AKAP9, APBB1, AQP7, ARHGAP8, ARID1A, ARID2, ATF7IP, ATP2B1, ATP7A, BAP1, BCOR, BRAF, BRCA2, C2orf76, CACNA1C, CAMKK1, CC2D2A, CCDC66, CDK18, CDKN2A, CHD4, DBNDD2, DCHS1, ECE2, EHHADH, ELF3, EPHA2, ERBB2, ERBB3, ESRRA, ETV6, FAM174B, FH, FN1, FZD2, GPR162, GSTP1, HEATR3, HELZ, HRCT1, IDH1, IDH2, IL1R1, ITPR2, ITPR3, KRAS, KRTAP12-1, MME, MSR1, MTCH2, NCOR1, NF2, NOTCH2, NPRL3, NRAS, PBRM1, PHF20L1, PIK3CA, PIK3R1, PLCH2, PLK2, PLXNB2, RASA1, RB1, RBMX, RBMXL1, REV1, REXO4, RNF31, RNF43, RPS29, SDK1, SETD2, SF3B1, SMAD4, SMU1, SNRPN, SPANXD, STK11, TBC1D8B, TGFBR1, THBS1, TIMCC, TMTC1, TMTC4, TP53, TTC8, WDR62, ZFP36L2, ZNF181, ZNF317

Column: can-21-2556_supplementary_data_suppst.xlsx-ST4_-Sia_Chan-On-GENE
Caption: Click here for additional data file
Genes (1603): AASDH, ABCA1, ABCA13, ABCA8, ABCC4, ABCF3, ABCG8, ABI2, ABI3BP, ABL2, ABRAXAS1, ACAD10, ACAP2, ACIN1, ACLY, ACO1, ACP2, ACSM3, ACSM5, ACSS3, ACTA2, ACVR2A, ADAM17, ADAM20, ADAM7, ADAM9, ADAMTS19, ADAMTS8, ADARB1, ADCY8, ADGB, ADGRG4, ADGRG6, ADGRV1, ADH4, ADH6, ADHFE1, ADIPOR2, ADPRHL1, AFAP1L2, AFF1, AFM, AGGF1, AGPS, AGR2, AGTPBP1, AHNAK, AHNAK2, AK2, AK3, AKAP11, AKAP13, AKAP4, AKAP9, AKNAD1, AKR1B10, AKR1B15, AKR1C3, AKR1C4, ALCAM, ALDH4A1, ALG1, ALMS1, ALOX12, ALPG, AMACR, AMER2, AMPH, ANAPC1, ANK3, ANKAR, ANKFY1, ANKRD11, ANKRD17, ANKRD18B, ANKRD24, ANKRD30A, ANKRD31, ANKRD35, ANKRD52, ANO6, ANXA1, ANXA5, ANXA6, AP1AR, AP1B1, AP3B2, APOB, APOBEC3F, APPBP2, APPL2, AQP7, ARAP1, ARG1, ARHGAP15, ARHGAP19, ARHGAP26, ARHGAP30, ARHGEF17, ARHGEF4, ARID1A, ARID4A, ARMC2, ARMC3, ARRB2, ARSB, ARSK, ASAH1, ASH1L, ASIC3, ASNS, ASPM, ASTE1, ASTN2, ATF6, ATF7IP2, ATG16L2, ATG2B, ATG7, ATL3, ATP10A, ATP1A1, ATP1A4, ATP1B4, ATP2A2, ATP2A3, ATP2B2, ATP2B3, ATP2C1, ATP2C2, ATP6AP2, ATP6V0D1, ATP6V1A, ATP6V1B2, ATP6V1C2, ATP7A, ATP8B4, ATRN, ATXN3, ATXN7L3B, AURKA, AURKC, AXDND1, B3GALT2, B3GNT5, BAP1, BAZ1A, BBS10, BCHE, BCL6, BCL6B, BCLAF1, BDH1, BDP1, BICRAL, BIRC6, BLM, BLTP1, BMI1, BMPER, BNC2, BPIFA1, BPIFB2, BPIFB4, BPIFB6, BPTF, BRCA1, BRCA2, BRD9, BROX, BRPF1, BRPF3, BRS3, BRSK1, BTN3A2, BTNL3, BUB1B, BZW2, C10orf120, C11orf71, C16orf89, C1RL, C1orf162, C1orf21, C1orf50, C2orf76, C3, C4BPA, C4orf51, C5orf34, C6orf58, CABYR, CACNA1A, CACNA1F, CACNA1S, CACNA2D4, CADPS2, CALCOCO1, CALCRL, CALR3, CARS2, CASK, CATSPERB, CAVIN4, CBARP, CCAR1, CCDC144A, CCDC146, CCDC15, CCDC150, CCDC158, CCDC17, CCDC180, CCDC181, CCDC191, CCDC57, CCDC66, CCDC70, CCDC74B, CCER1, CCNE1, CCNF, CCNG2, CCNT2, CCNY, CCP110, CCSER2, CCT2, CCT5, CCT8L2, CD101, CD163L1, CD84, CD96, CDC123, CDC16, CDC27, CDC40, CDC42EP1, CDC7, CDH11, CDH19, CDH22, CDH24, CDH4, CDH7, CDIN1, CDK5RAP1, CEACAM1, CEACAM5, CELSR1, CEMIP2, CENPC, CENPE, CENPF, CENPP, CEP120, CEP126, CEP128, CEP295, CEP57, CERT1, CES1, CFAP251, CFAP299, CFAP43, CFAP44, CFAP57, CFH, CHD1, CHD1L, CHD2, CHD9, CHMP6, CHORDC1, CHPF2, CHRNA4, CHRNB2, CHRNB4, CHSY1, CIMIP2B, CIP2A, CIROZ, CKAP2, CKAP5, CLASP1, CLCA2, CLCN5, CLDN16, CLEC16A, CLGN, CLIP2, CLN8, CLNK, CLSPN, CLSTN1, CLTC, CNBP, CNGA1, CNGA3, CNGB3, CNKSR2, CNMD, CNOT1, CNST, CNTD1, CNTF, CNTFR, CNTN1, CNTN4, CNTN5, CNTN6, CNTNAP4, CNTNAP5, COA8, COCH, COL13A1, COL14A1, COL24A1, COL4A3, COL5A3, COLEC10, COLEC11, COQ8B, CORIN, COX7A2L, CPA6, CPAP, CPB2, CPM, CR1, CREBBP, CREM, CRIM1, CRYZL1, CSMD1, CSMD3, CSNK2A1, CSRP3, CTDSP2, CTNNB1, CTNND2, CTR9, CTSA, CTSC, CUBN, CUL3, CUX1, CWH43, CXorf65, CYB5D1, CYB5R2, CYB5R3, CYLC1, CYP26B1, CYP2A6, CYP2F1, CYP39A1, CYP4F11, DAAM2, DAPK3, DAPL1, DARS2, DBT, DCAF12L2, DCAF16, DCAF8L1, DCDC1, DCHS2, DCP1B, DCTN3, DCX, DDIAS, DDX1, DDX11, DDX21, DDX4, DDX50, DEFB105A, DENND2B, DGKI, DHRS7C, DHX15, DHX33, DHX36, DHX38, DIP2A, DIP2C, DISC1, DLC1, DLG1, DLG2, DLGAP5, DLX6, DMXL2, DNAAF5, DNAH10, DNAH14, DNAH17, DNAH3, DNAH5, DNAH6, DNAI4, DNAJB13, DNAJC10, DNAJC6, DNHD1, DOCK1, DOCK11, DOCK4, DOCK8, DOP1A, DORIP1, DPP10, DPPA4, DPY19L2, DPYD, DPYSL3, DRC11, DRC3, DSCAM, DSCAML1, DST, DSTYK, DUXA, DYDC2, DYNC1H1, DYNC1I1, DYNC2H1, DYNC2LI1, DYTN, E2F3, E2F4, E2F6, E4F1, EEF1A2, EGR1, EHHADH, EIF2A, EIF2D, EIF2S1, EIF5A, ELF1, ELF5, ELL2, ELMO1, ELP3, EMC1, EML6, EMSY, ENOPH1, EPB41L1, EPB41L3, EPB41L4A, EPG5, EPHA1, EPHA2, EPHA5, EPHA7, EPHB4, EPN1, EPS8L1, ERAP1, ERBB2, ERBB3, ERCC4, ERCC6, ERCC6L2, ERI2, ERICH1, ERLEC1, ERV3-1, ESPL1, ESR2, ESRRG, ESYT2, ETV6, EVI5, EVPL, EXD1, EXO1, EXOC2, EXOC5, EXOC6B, EXTL3, EYA1, EYS, F2R, F5, F8, FAF2, FAM114A1, FAM135A, FAM13B, FAM149B1, FAM168A, FAM170A, FAM171B, FAM217A, FAM47A, FAM53C, FANCE, FARP1, FARSB, FAT2, FAT3, FBF1, FBN2, FBN3, FBXL13, FBXL3, FBXO31, FBXO9, FCHO2, FCHSD1, FECH, FEM1B, FEZF1, FGD2, FGF9, FHL5, FHOD3, FIGNL1, FIRRM, FLCN, FLG, FLG2, FLII, FLNA, FLNC, FLT1, FLT4, FLVCR1, FMO2, FNDC3B, FNIP1, FRAS1, FREM1, FREM2, FRG1, FRMPD1, FRY, FRYL, FSCN3, FSTL4, FTSJ3, FUBP1, FZD2, FZD6, GAB4, GABRA2, GAPDH, GAPDHS, GAPVD1, GAREM1, GARRE1, GARS1, GCDH, GDI2, GEN1, GHR, GIGYF2, GJB4, GLG1, GLI3, GLIPR1, GLRB, GLUD2, GLYATL2, GMCL1, GNB4, GNB5, GOLGA6A, GOLGA6L2, GOLGB1, GON4L, GPAT4, GPATCH2, GPBP1L1, GPNMB, GRAMD2B, GRB10, GRIA3, GRIA4, GRIK2, GRIN2A, GRIN3A, GRIN3B, GRINA, GRK3, GRM1, GRM8, GSDME, GSPT1, GSPT2, GSR, GSTO2, GSTZ1, GTF3C2, GUCY2C, GXYLT1, GYG1, GZMK, H2BC4, H6PD, HACE1, HAPLN1, HARBI1, HARS2, HASPIN, HBE1, HCN1, HCN2, HEATR3, HEATR4, HEATR5B, HEBP1, HECTD3, HECTD4, HECW2, HEMK2, HERC1, HERC2, HEXD, HHAT, HHLA1, HIBCH, HID1, HIF3A, HIPK1, HIPK2, HIPK3, HMBS, HMCN1, HMGB3, HMGCR, HMGXB3, HNF1A, HNF4A, HNF4G, HNRNPA1, HNRNPA1L2, HNRNPD, HNRNPH1, HOPX, HPN, HPS5, HRAS, HRC, HRNR, HS3ST4, HSD17B14, HSDL1, HTR1E, HTT, HUNK, HUWE1, IBSP, ICAM3, IDH1, IFI16, IFNA7, IFNAR1, IGBP1, IGFN1, IGSF10, IGSF3, IGSF9, IKZF2, IL12RB1, IL12RB2, IL18R1, IL1A, IL26, IL2RG, IL31RA, ILKAP, IMMT, IMPDH2, INPP5D, INPPL1, INSYN2B, INTS10, INTS4, INTS8, IP6K2, IQCC, IQCE, IQGAP2, IRF2BPL, ITGA11, ITGB2, ITGB8, ITIH4, ITK, ITM2C, ITPR1, ITPR2, ITSN2, IVNS1ABP, JADE2, JAKMIP2, JAM2, JPH1, KALRN, KANK3, KARS1, KAT7, KATNAL2, KCND2, KCNH1, KCNH8, KCNJ12, KCNMA1, KCNQ3, KDM2A, KDM5A, KDM6B, KDR, KIAA0586, KIAA0825, KIAA1210, KIF11, KIF1B, KIF21A, KIF26B, KIF6, KIR2DS4, KLC3, KLF12, KLHL11, KLHL20, KLHL27, KLHL29, KLRG1, KMT2A, KMT2C, KMT2E, KNTC1, KRABD2, KRT3, KRT38, KRT39, KRT6B, KRTAP1-1, KRTAP10-10, KRTAP4-5, KRTAP5-8, KYAT3, LAMA1, LAMA2, LAMA3, LAMA4, LAMB1, LAMC1, LAMTOR4, LARP4B, LARS1, LATS1, LCE5A, LDB1, LDLR, LGALS8, LGI2, LGR4, LILRA6, LILRB1, LILRB2, LILRB3, LIN37, LINGO4, LINS1, LIPH, LOX, LOXHD1, LPA, LPCAT2, LPCAT4, LRCH3, LRP11, LRP1B, LRPPRC, LRRC31, LRRC49, LRRC7, LRRC8A, LRRIQ1, LRRK2, LRRTM4, LRTM3, LTBP1, LVRN, LXN, LYST, LYVE1, LYZL2, MAB21L4, MACF1, MACROH2A1, MAD2L1BP, MAGI1, MAK16, MAN2B2, MAP2, MAP2K4, MAP7D3, MAPK6, MARCHF11, MARCHF3, MARCHF6, MASP2, MAST2, MAT2A, MATR3, MBD2, MBD3L3, MBTPS1, MBTPS2, MCM3AP, MCM5, MCM9, MDM4, MDN1, MED12, MED12L, MED13L, MED16, MED7, MEDAG, MEF2C, METTL13, METTL22, METTL2A, METTL2B, METTL4, MFAP5, MFGE8, MGA, MGAM, MGAT1, MGAT4A, MGP, MIA3, MIPEP, MMAA, MME, MMP21, MMRN2, MMS19, MORC1, MPHOSPH10, MPP1, MRGPRX1, MROH2A, MRPL37, MT1E, MTNAP1, MTTP, MUC12, MUC13, MUC16, MUC17, MUC2, MUC20, MUC4, MUC6, MXD1, MYBL1, MYCBP2, MYH13, MYH15, MYH3, MYO16, MYO18B, MYO3A, MYO9A, MYOF, MZF1, NAA16, NAE1, NAP1L3, NAPA, NAPRT, NAV3, NBAS, NBPF3, NCAPD3, NCAPG2, NCOA7, NCOR1, NDFIP2, NDST3, NDUFAF2, NDUFB3, NDUFS1, NDUFV2, NEB, NEBL, NECTIN2, NEDD1, NEFH, NEGR1, NEK1, NEK10, NEK4, NELFB, NELL1, NEURL4, NEUROD2, NFKBIZ, NFRKB, NFYA, NICN1, NIF3L1, NIPA1, NIPBL, NLGN1, NLGN2, NMD3, NME9, NNT, NOAZFP, NOP53, NOTCH2, NOTCH3, NPAS2, NPHP1, NPLOC4, NR1H3, NR2F1, NR3C1, NRBP1, NRCAM, NRG1, NRSN1, NSD1, NTM, NUP188, NUP37, NXPE1, OARD1, OCA2, ODF1, OLA1, OMG, OPRK1, OPRL1, OPTN, OR10A5, OR10H2, OR13H1, OR1C1, OR1N2, OR1S2, OR2B11, OR2C1, OR2D3, OR2M5, OR2T29, OR2T3, OR3A1, OR4C15, OR4D2, OR4K2, OR4N4, OR52E6, OR52J3, OR52N1, OR5B17, OR5D14, OR5F1, OR5H2, OR5M9, OR5T1, OR6S1, OR7D4, OR8K5, OR9G1, OS9, OSBPL10, OSBPL1A, OSGEPL1, OTOF, OTUD7A, OTX1, OVCH1, OXA1L, OXR1, PABIR2, PABPC1, PABPC3, PAFAH1B1, PAG1, PAK3, PAK5, PAPPA, PARL, PARP14, PARP4, PARP9, PARVB, PATE3, PATL1, PAXBP1, PC, PCDHA10, PCDHA3, PCDHA5, PCDHA7, PCDHB12, PCDHGA6, PCLO, PCMT1, PCNT, PCNX2, PCSK5, PCSK7, PDE10A, PDE1C, PDE4DIP, PDE8B, PDIA2, PDIA4, PDILT, PDK4, PDLIM7, PDP1, PDP2, PDPR, PDS5B, PDZD9, PDZRN3, PEG3, PEX1, PEX13, PEX26, PFDN4, PGGT1B, PGM1, PGRMC1, PHF3, PHKA2, PHLDB2, PIEZO1, PIGO, PIGR, PIK3C2B, PIK3R1, PITPNM1, PITRM1, PIWIL1, PIWIL2, PIWIL4, PJA2, PKDREJ, PKHD1L1, PKNOX2, PKP1, PLA1A, PLA2G2C, PLA2G4E, PLB1, PLCB4, PLCG2, PLCH2, PLCL2, PLD2, PLEC, PLEK2, PLEKHD1, PLIN2, PLK2, PLPP5, PLPP7, PM20D1, PMPCB, PMS1, PNLDC1, PNPLA7, PNRC1, POLQ, POLR2B, POU4F2, PPFIA2, PPFIBP1, PPIG, PPP1R15A, PPP1R36, PPP1R3A, PPP4R4, PRAF2, PRAMEF25, PRB3, PRCP, PRDM15, PRDM2, PRG4, PRIMPOL, PRKAA2, PRKAG3, PRKN, PROSER1, PRPF38A, PRPF40A, PRPS1L1, PRR12, PRSS3, PRSS58, PRUNE2, PSMA5, PSMB10, PSMD1, PSMD11, PSMD9, PTH2R, PTK7, PTP4A2, PTPN21, PTPN4, PTPRB, PTPRZ1, PWP2, PXDN, PYGM, PZP, R3HCC1L, R3HDM1, RAB11FIP1, RAB12, RAB19, RAB28, RAB3C, RAB3GAP2, RABEP1, RABGAP1, RALGAPA2, RALGPS2, RANBP10, RANBP2, RAP1B, RAPGEF2, RAPGEF6, RB1, RBBP5, RBM19, RBM23, RBMX, RCC1, RDH13, RELN, RET, RFPL3, RGS7, RGS8, RGSL1, RHO, RHOBTB3, RIOK2, RMC1, RMDN2, RMP64, RNASE13, RNASEL, RNF123, RNF125, RNF144B, RNF150, RNF157, RNF17, RNF213, RNF217, RNF8, RNGTT, ROBO1, ROCK1, ROS1, RP1L1, RPAP1, RPAP3, RPL19, RPL3L, RPP30, RPS29, RPS6KA5, RPTOR, RRAGC, RRP7A, RSL1D1, RSPH10B, RSPH4A, RTL1, RTN4, RTP5, RTRAF, RTTN, RUNDC1, RXFP2, RYR2, RYR3, SAE1, SALL2, SALL4, SAMD9L, SAMHD1, SAP30L, SART3, SAXO1, SAXO6, SBF2, SCAF8, SCAI, SCAPER, SCN2A, SCN3A, SCN8A, SCRN2, SDF4, SDHB, SDHC, SEC31A, SELENOI, SELPLG, SEMA6D, SENP1, SENP2, SENP6, SEPHS1, SEPTIN12, SERAC1, SERPINA6, SETDB2, SETX, SF3B1, SFSWAP, SGO1, SGSM1, SH2B1, SH2D4A, SH2D4B, SH2D7, SHC4, SHLD1, SHOC1, SHPRH, SIDT1, SIGLEC10, SIK3, SIM1, SIPA1L1, SIRPB2, SIRPG, SIRT1, SKIC3, SLAIN1, SLC11A2, SLC12A1, SLC12A3, SLC12A9, SLC22A16, SLC22A4, SLC26A11, SLC2A12, SLC2A13, SLC30A9, SLC35A2, SLC35B4, SLC35H1, SLC36A3, SLC38A9, SLC47A2, SLC4A2, SLC4A7, SLC4A8, SLC5A12, SLC6A5, SLC9C1, SLCO1A2, SLCO1B1, SLCO6A1, SLF1, SLFN12L, SLIT1, SLIT2, SMARCA1, SMARCA4, SMARCAL1, SMARCC1, SMC2, SMC3, SMCP, SMG1, SMIM24, SNUPN, SNX13, SNX19, SNX3, SNX4, SNX9, SORBS1, SORL1, SOS2, SP140, SPA17, SPAG11B, SPANXC, SPARCL1, SPATA22, SPATA24, SPATA3, SPATA31A6, SPATA31F1, SPDYE3, SPEF2, SPEG, SPEN, SPHKAP, SPINK5, SPMIP4, SPMIP7, SPO11, SPRR1A, SPRR2E, SPRR3, SPTA1, SRD5A3, SRPX, SRRM2, SSRP1, SSX2IP, STAT3, STAT4, STAU2, STK32B, STMP1, STPG2, STX18, STX19, STX2, SUGT1, SULT1C3, SUOX, SUPT16H, SUPT6H, SVIL, SVOPL, SYMPK, SYNE1, SYNE2, SYNPO, SYPL2, SYT13, TAB3, TACR3, TAF3, TANC2, TARS3, TAS2R19, TAS2R43, TASOR2, TAX1BP1, TBC1D23, TBC1D2B, TBC1D32, TBC1D9, TBL2, TBR1, TBX15, TBX2, TBX3, TBXA2R, TC2N, TCEAL9, TCERG1, TCF20, TCF25, TCF7L2, TCOF1, TENM1, TERF2IP, TERT, TEX15, TEX55, TG, TGIF1, THAP4, THEMIS, TIA1, TIAL1, TIGD6, TIMD4, TJP2, TLK1, TLK2, TLL2, TLR3, TLR4, TLR7, TLR8, TMEM128, TMEM14B, TMEM163, TMEM176B, TMEM216, TMEM63C, TMEM69, TMPRSS13, TMPRSS3, TMPRSS6, TMPRSS7, TMPRSS9, TMTC3, TNFRSF10A, TNFRSF9, TNFSF18, TNIP2, TNKS, TNPO1, TNPO3, TNR, TNRC6A, TNRC6B, TNRC6C, TOM1L2, TOP1, TOPAZ1, TOPBP1, TOX2, TP53, TP53BP1, TPO, TPP2, TPR, TPRG1, TRA2B, TRABD2A, TRAF3IP2, TRAPPC8, TRIM16, TRIM32, TRIM46, TRIM55, TRIM58, TRIM62, TRIM74, TRIML2, TROAP, TRPA1, TRPC1, TRPC5, TRPM3, TRPM7, TRRAP, TSHZ3, TSPAN15, TSPAN5, TTBK1, TTC14, TTC23, TTC27, TTC3, TTC5, TTN, TUBB3, TUBB8B, TUBE1, TUFT1, TUSC3, TUT7, TXNL4B, TYRO3, UACA, UBASH3B, UBE2Q1, UBE2U, UBQLN4, UBR2, UBTF, UCMA, UCP3, UEVLD, UFL1, UGT2B4, ULK4, UMODL1, UNC13C, UPP2, USF3, USP16, USP19, USP24, USP34, USP37, USP42, USP43, USP48, USP49, USP5, UTP23, UTRN, VCL, VEZF1, VPS13A, VPS13B, VPS13C, VPS13D, VPS35L, VPS36, VPS37B, VRK1, VRK2, VSIG1, VSIG10, VSIG4, VSTM1, VWDE, WARS1, WASHC5, WDFY3, WDHD1, WDR3, WDR35, WDR62, WDR89, WDSUB1, WEE2, WFS1, WIPF2, WNK1, WNK3, WWC1, WWOX, XIRP2, XPO7, XPOT, XRN1, YARS2, YBX3, YEATS2, YES1, YTHDC2, YY1AP1, ZAN, ZBP1, ZBTB41, ZBTB44, ZC3HC1, ZCCHC4, ZCWPW1, ZDHHC11B, ZDHHC15, ZDHHC17, ZDHHC2, ZFAND4, ZFHX4, ZFP64, ZFP82, ZFP91, ZFX, ZFYVE16, ZFYVE26, ZGRF1, ZHX3, ZMAT3, ZNF157, ZNF174, ZNF208, ZNF221, ZNF235, ZNF236, ZNF256, ZNF274, ZNF317, ZNF333, ZNF415, ZNF418, ZNF430, ZNF431, ZNF443, ZNF460, ZNF483, ZNF486, ZNF540, ZNF543, ZNF546, ZNF573, ZNF615, ZNF644, ZNF680, ZNF701, ZNF710, ZNF716, ZNF729, ZNF778, ZNF821, ZNF831, ZNF835, ZNF836, ZNF91, ZRANB1, ZRSR2, ZSCAN2, ZSCAN31, ZSCAN4

Column: can-21-2556_supplementary_data_suppst.xlsx-ST4_-Sia_Chan-On-SYMBOL
Caption: Click here for additional data file
Genes (1613): AASDH, ABCA1, ABCA13, ABCA8, ABCC4, ABCF3, ABCG8, ABI2, ABI3BP, ABL2, ABRAXAS1, ACACA, ACAD10, ACAP2, ACIN1, ACLY, ACO1, ACP2, ACSM3, ACSM5, ACSS3, ACTA2, ACVR2A, ADAM17, ADAM20, ADAM7, ADAM9, ADAMTS19, ADAMTS8, ADARB1, ADCY8, ADGB, ADGRG4, ADGRG6, ADGRV1, ADH4, ADH6, ADHFE1, ADIPOR2, ADPRHL1, AFAP1L2, AFF1, AFM, AGGF1, AGPS, AGR2, AGTPBP1, AHNAK, AHNAK2, AK2, AK3, AKAP11, AKAP13, AKAP4, AKAP9, AKNAD1, AKR1B10, AKR1B15, AKR1C3, AKR1C4, ALCAM, ALDH4A1, ALG1, ALMS1, ALOX12, ALPG, AMACR, AMER2, AMPH, ANAPC1, ANK3, ANKAR, ANKFY1, ANKRD11, ANKRD17, ANKRD18B, ANKRD24, ANKRD30A, ANKRD31, ANKRD35, ANKRD52, ANO6, ANXA1, ANXA5, ANXA6, AP1AR, AP1B1, AP3B2, APOB, APOBEC3F, APPBP2, APPL2, AQP7, ARAP1, ARG1, ARHGAP15, ARHGAP19, ARHGAP26, ARHGAP30, ARHGEF17, ARHGEF4, ARID1A, ARID4A, ARMC2, ARMC3, ARRB2, ARSB, ARSK, ASAH1, ASH1L, ASIC3, ASNS, ASPM, ASTE1, ASTN2, ATF6, ATF7IP2, ATG16L2, ATG2B, ATG7, ATL3, ATP10A, ATP1A1, ATP1A4, ATP1B4, ATP2A2, ATP2A3, ATP2B2, ATP2B3, ATP2C1, ATP2C2, ATP6AP2, ATP6V0D1, ATP6V1A, ATP6V1B2, ATP6V1C2, ATP7A, ATP8B4, ATRN, ATXN3, ATXN7L3B, AURKA, AURKC, AXDND1, B3GALT2, B3GNT5, BAP1, BAZ1A, BBS10, BCHE, BCL6, BCL6B, BCLAF1, BDH1, BDP1, BICRAL, BIRC6, BLM, BLTP1, BMI1, BMPER, BNC2, BPIFA1, BPIFB2, BPIFB4, BPIFB6, BPTF, BRCA1, BRCA2, BRD9, BROX, BRPF1, BRPF3, BRS3, BRSK1, BTN3A2, BTNL3, BUB1B, BZW2, C10orf120, C11orf71, C16orf89, C1RL, C1orf162, C1orf21, C1orf50, C2orf76, C3, C4BPA, C4orf51, C5orf34, C6orf58, CABYR, CACNA1A, CACNA1F, CACNA1S, CACNA2D4, CADPS2, CALCOCO1, CALCRL, CALR3, CARS2, CASK, CATSPERB, CAVIN4, CBARP, CCAR1, CCDC144A, CCDC146, CCDC15, CCDC150, CCDC158, CCDC17, CCDC180, CCDC181, CCDC191, CCDC57, CCDC66, CCDC70, CCDC74B, CCER1, CCNE1, CCNF, CCNG2, CCNT2, CCNY, CCP110, CCSER2, CCT2, CCT5, CCT8L2, CD101, CD163L1, CD84, CD96, CDC123, CDC16, CDC27, CDC40, CDC42EP1, CDC7, CDH11, CDH19, CDH22, CDH24, CDH4, CDH7, CDIN1, CDK5RAP1, CEACAM1, CEACAM5, CELSR1, CEMIP2, CENPC, CENPE, CENPF, CENPP, CEP120, CEP126, CEP128, CEP295, CEP57, CERT1, CES1, CFAP251, CFAP299, CFAP43, CFAP44, CFAP57, CFH, CHD1, CHD1L, CHD2, CHD9, CHMP6, CHORDC1, CHPF2, CHRNA4, CHRNB2, CHRNB4, CHSY1, CIMIP2B, CIP2A, CIROZ, CKAP2, CKAP5, CLASP1, CLCA2, CLCN5, CLDN16, CLEC16A, CLGN, CLIP2, CLN8, CLNK, CLSPN, CLSTN1, CLTC, CNBP, CNGA1, CNGA3, CNGB3, CNKSR2, CNMD, CNOT1, CNST, CNTD1, CNTF, CNTFR, CNTN1, CNTN4, CNTN5, CNTN6, CNTNAP4, CNTNAP5, COA8, COCH, COL13A1, COL14A1, COL24A1, COL4A3, COL5A3, COLEC10, COLEC11, COQ8B, CORIN, COX7A2L, CPA6, CPAP, CPB2, CPM, CR1, CREBBP, CREM, CRIM1, CRYZL1, CSMD1, CSMD3, CSNK2A1, CSRP3, CTDSP2, CTNNB1, CTNND2, CTR9, CTSA, CTSC, CUBN, CUL3, CUX1, CWH43, CXorf65, CYB5D1, CYB5R2, CYB5R3, CYLC1, CYP26B1, CYP2A6, CYP2F1, CYP39A1, CYP4F11, DAAM2, DACH1, DAPK3, DAPL1, DARS2, DBT, DCAF12L2, DCAF16, DCAF8L1, DCDC1, DCHS2, DCP1B, DCTN3, DCX, DDIAS, DDX1, DDX11, DDX21, DDX4, DDX50, DEFB105A, DENND2B, DGKI, DHRS7C, DHX15, DHX33, DHX36, DHX38, DIP2A, DIP2C, DISC1, DLC1, DLG1, DLG2, DLGAP5, DLX6, DMXL2, DNAAF5, DNAH10, DNAH14, DNAH17, DNAH3, DNAH5, DNAH6, DNAI4, DNAJB13, DNAJC10, DNAJC6, DNHD1, DOCK1, DOCK11, DOCK4, DOCK8, DOP1A, DORIP1, DPP10, DPPA4, DPY19L2, DPYD, DPYSL3, DRC11, DRC3, DSCAM, DSCAML1, DST, DSTYK, DUXA, DYDC2, DYNC1H1, DYNC1I1, DYNC2H1, DYNC2LI1, DYTN, E2F3, E2F4, E2F6, E4F1, EEF1A2, EGR1, EHHADH, EIF2A, EIF2D, EIF2S1, EIF5A, ELF1, ELF5, ELL2, ELMO1, ELP3, EMC1, EML6, EMSY, ENOPH1, EPB41L1, EPB41L3, EPB41L4A, EPG5, EPHA1, EPHA2, EPHA5, EPHA7, EPHB4, EPN1, EPPK1, EPS8L1, ERAP1, ERBB2, ERBB3, ERCC4, ERCC6, ERCC6L2, ERI2, ERICH1, ERLEC1, ERV3-1, ESPL1, ESR2, ESRRG, ESYT2, ETV6, EVI5, EVPL, EXD1, EXO1, EXOC2, EXOC5, EXOC6B, EXTL3, EYA1, EYS, F2R, F5, F8, FAF2, FAM114A1, FAM135A, FAM13B, FAM149B1, FAM168A, FAM170A, FAM171B, FAM217A, FAM47A, FAM53C, FANCE, FARP1, FARSB, FAT2, FAT3, FBF1, FBN2, FBN3, FBXL13, FBXL3, FBXO31, FBXO9, FCHO2, FCHSD1, FECH, FEM1B, FEZF1, FGD2, FGF9, FHL5, FHOD3, FIGNL1, FIRRM, FLCN, FLG, FLG2, FLII, FLNA, FLNC, FLT1, FLT4, FLVCR1, FMO2, FNDC3B, FNIP1, FRAS1, FREM1, FREM2, FRG1, FRMPD1, FRY, FRYL, FSCN3, FSTL4, FTSJ3, FUBP1, FZD2, FZD6, GAB4, GABRA2, GAPDH, GAPDHS, GAPVD1, GAREM1, GARRE1, GCDH, GDF2, GDI2, GEN1, GHR, GIGYF2, GJB4, GLG1, GLI3, GLIPR1, GLRB, GLUD2, GLYATL2, GMCL1, GNB4, GNB5, GOLGA6A, GOLGA6L2, GOLGB1, GON4L, GPAT4, GPATCH2, GPBP1L1, GPNMB, GRAMD2B, GRB10, GRIA3, GRIA4, GRIK2, GRIN2A, GRIN2B, GRIN3A, GRIN3B, GRINA, GRK3, GRM1, GRM8, GSDME, GSPT1, GSPT2, GSR, GSTO2, GSTZ1, GTF3C2, GUCY2C, GXYLT1, GYG1, GZMK, H6PD, HACE1, HAPLN1, HARBI1, HARS2, HASPIN, HBE1, HCN1, HCN2, HEATR3, HEATR4, HEATR5B, HEATR9, HEBP1, HECTD3, HECTD4, HECW2, HEMK2, HERC1, HERC2, HEXD, HHAT, HHLA1, HIBCH, HID1, HIF3A, HIPK1, HIPK2, HIPK3, HMBS, HMCN1, HMGB3, HMGCR, HMGXB3, HNF1A, HNF4A, HNF4G, HNRNPA1, HNRNPA1L2, HNRNPD, HNRNPH1, HOPX, HPN, HPS5, HRAS, HRC, HRNR, HS3ST4, HSD17B14, HSDL1, HTR1E, HTT, HUNK, HUWE1, IBSP, ICAM3, IDH1, IFI16, IFNA7, IFNAR1, IGBP1, IGFN1, IGSF10, IGSF3, IGSF9, IKZF2, IL12RB1, IL12RB2, IL18R1, IL1A, IL26, IL2RG, IL31RA, ILKAP, IMMT, IMPDH2, INPP5D, INPPL1, INSYN2B, INTS10, INTS4, INTS8, IP6K2, IQCC, IQCE, IQGAP2, IRF2BPL, ITGA11, ITGB2, ITGB8, ITIH4, ITK, ITM2C, ITPR1, ITPR2, ITSN2, IVNS1ABP, JADE2, JAKMIP2, JAM2, JPH1, KALRN, KANK3, KARS1, KAT7, KATNAL2, KCND2, KCNH1, KCNH8, KCNJ12, KCNMA1, KCNQ3, KDM2A, KDM5A, KDM6B, KDR, KIAA0586, KIAA0825, KIAA1210, KIF11, KIF1B, KIF21A, KIF26B, KIF6, KIR2DS4, KLC3, KLF12, KLHL11, KLHL20, KLHL27, KLHL29, KLRG1, KMT2A, KMT2C, KMT2E, KNTC1, KRABD2, KRT3, KRT38, KRT39, KRT6B, KRTAP1-1, KRTAP10-10, KRTAP4-5, KRTAP5-8, KYAT3, LAMA1, LAMA2, LAMA3, LAMA4, LAMB1, LAMC1, LAMTOR4, LARP4B, LARS1, LATS1, LCE5A, LCOR, LDB1, LDLR, LGALS8, LGI2, LGR4, LILRA6, LILRB1, LILRB2, LILRB3, LIN37, LINGO4, LINS1, LIPH, LOX, LOXHD1, LPA, LPCAT2, LPCAT4, LRCH3, LRP11, LRP1B, LRPPRC, LRRC31, LRRC49, LRRC7, LRRC8A, LRRIQ1, LRRK2, LRRTM4, LRTM3, LTBP1, LXN, LYST, LYVE1, LYZL2, MAB21L4, MACF1, MACROH2A1, MAD2L1BP, MAGI1, MAK16, MAN2B2, MAP2, MAP2K4, MAP7D3, MAPK6, MASP2, MAST2, MAT2A, MATR3, MBD2, MBD3L3, MBTPS1, MBTPS2, MCM3AP, MCM5, MCM9, MDM4, MDN1, MED12, MED12L, MED13L, MED16, MED7, MEDAG, MEF2C, METTL13, METTL22, METTL2A, METTL2B, METTL4, MFAP5, MFGE8, MGA, MGAM, MGAT1, MGAT4A, MGP, MIA3, MIPEP, MMAA, MME, MMP12, MMP21, MMRN2, MMS19, MORC1, MPHOSPH10, MPP1, MRGPRX1, MROH2A, MRPL37, MT1E, MTNAP1, MTTP, MUC12, MUC13, MUC16, MUC17, MUC2, MUC20, MUC4, MUC6, MXD1, MYBL1, MYCBP2, MYH13, MYH15, MYH3, MYO16, MYO18B, MYO3A, MYO9A, MYOF, MZF1, NAA16, NAE1, NAP1L3, NAPA, NAPRT, NAV3, NBAS, NBPF10, NBPF12, NBPF15, NBPF3, NCAPD3, NCAPG2, NCOA4, NCOA7, NCOR1, NDFIP2, NDST3, NDUFAF2, NDUFB3, NDUFS1, NDUFV2, NEB, NEBL, NECTIN2, NEDD1, NEFH, NEGR1, NEK1, NEK10, NEK4, NELFB, NELL1, NEURL4, NEUROD2, NFKBIZ, NFRKB, NFYA, NICN1, NIF3L1, NIPA1, NIPBL, NLGN1, NLGN2, NMD3, NME9, NNT, NOAZFP, NOP53, NOTCH2, NOTCH3, NPAS2, NPHP1, NPLOC4, NR1H3, NR2F1, NR3C1, NRBP1, NRCAM, NRG1, NRSN1, NSD1, NTM, NUP188, NUP37, NXPE1, OARD1, OCA2, ODF1, OLA1, OMG, OPRK1, OPRL1, OPTN, OR10A5, OR10H2, OR13H1, OR1C1, OR1N2, OR1S2, OR2B11, OR2C1, OR2D3, OR2M5, OR2T29, OR2T3, OR3A1, OR4C15, OR4D2, OR4K2, OR4N4, OR52E6, OR52J3, OR52N1, OR5B17, OR5D14, OR5F1, OR5H2, OR5M9, OR5T1, OR6S1, OR7D4, OR8B2, OR8B4, OR8K5, OR9G1, OS9, OSBPL10, OSBPL1A, OSGEPL1, OTOF, OTUD7A, OTX1, OVCH1, OXA1L, OXR1, PABIR2, PABPC1, PABPC3, PAFAH1B1, PAG1, PAK3, PAK5, PAPPA, PARL, PARP14, PARP4, PARP9, PARVB, PATE3, PATL1, PAXBP1, PC, PCDHA10, PCDHA3, PCDHA5, PCDHA7, PCDHB12, PCDHGA6, PCLO, PCMT1, PCNT, PCNX2, PCSK5, PCSK7, PDE10A, PDE1C, PDE4DIP, PDE8B, PDIA2, PDIA4, PDILT, PDK4, PDLIM7, PDP1, PDP2, PDPR, PDS5B, PDZD9, PDZRN3, PEG3, PEX1, PEX13, PEX26, PFDN4, PGGT1B, PGM1, PGRMC1, PHF3, PHKA2, PHLDB2, PIEZO1, PIGO, PIGR, PIK3C2B, PIK3R1, PITPNM1, PITRM1, PIWIL1, PIWIL2, PIWIL4, PJA2, PKDREJ, PKHD1L1, PKNOX2, PKP1, PLA1A, PLA2G2C, PLA2G4E, PLB1, PLCB4, PLCG2, PLCH2, PLCL2, PLD2, PLEC, PLEK2, PLEKHD1, PLIN2, PLK2, PLPP5, PLPP7, PM20D1, PMPCB, PMS1, PNLDC1, PNPLA7, PNRC1, POLQ, POLR2B, POU4F2, PPFIA2, PPFIBP1, PPIG, PPP1R15A, PPP1R36, PPP1R3A, PPP4R4, PRAF2, PRB3, PRCP, PRDM15, PRDM2, PRG4, PRIMPOL, PRKAA2, PRKAG3, PRKN, PROSER1, PRPF38A, PRPF40A, PRPS1L1, PRR12, PRSS3, PRSS58, PRUNE2, PSMA5, PSMB10, PSMD1, PSMD11, PSMD9, PTH2R, PTK7, PTP4A2, PTPN21, PTPN4, PTPRB, PTPRZ1, PWP2, PXDN, PYGM, PZP, R3HCC1L, R3HDM1, RAB11FIP1, RAB12, RAB19, RAB28, RAB3C, RAB3GAP2, RABEP1, RABGAP1, RALGAPA2, RALGPS2, RANBP10, RANBP2, RAP1B, RAPGEF2, RAPGEF6, RB1, RBBP5, RBM19, RBM23, RBMX, RCC1, RDH13, RELN, RET, RFPL3, RGS7, RGS8, RGSL1, RHO, RHOBTB3, RIOK2, RMC1, RMDN2, RMP64, RNASE13, RNASEL, RNF123, RNF125, RNF144B, RNF150, RNF157, RNF17, RNF213, RNF217, RNF8, RNGTT, ROBO1, ROCK1, ROS1, RP1L1, RPAP1, RPAP3, RPL19, RPL3L, RPP30, RPS29, RPS6KA5, RPTOR, RRAGC, RRP7A, RSL1D1, RSPH10B, RSPH4A, RTL1, RTN4, RTRAF, RTTN, RUNDC1, RXFP2, RYR2, RYR3, SAE1, SALL2, SALL4, SAMD9L, SAMHD1, SAP30L, SART3, SAXO1, SAXO6, SBF2, SCAF8, SCAI, SCAPER, SCN2A, SCN3A, SCN8A, SCRN2, SDF4, SDHB, SDHC, SEC31A, SELENOI, SELPLG, SEMA6D, SENP1, SENP2, SENP6, SEPHS1, SERAC1, SERPINA6, SETDB2, SETX, SF3B1, SFSWAP, SGO1, SGSM1, SH2B1, SH2D4A, SH2D4B, SH2D7, SHC4, SHLD1, SHOC1, SHPRH, SIDT1, SIGLEC10, SIK3, SIM1, SIPA1L1, SIRPB2, SIRPG, SIRT1, SKIC3, SLAIN1, SLC11A2, SLC12A1, SLC12A3, SLC12A9, SLC22A16, SLC22A4, SLC26A11, SLC2A12, SLC2A13, SLC30A9, SLC35A2, SLC35B4, SLC35E2B, SLC35H1, SLC36A3, SLC38A9, SLC47A2, SLC4A2, SLC4A7, SLC4A8, SLC5A12, SLC6A5, SLC9C1, SLCO1A2, SLCO1B1, SLCO6A1, SLF1, SLFN12L, SLIT1, SLIT2, SMARCA1, SMARCA4, SMARCAL1, SMARCC1, SMC2, SMC3, SMCP, SMG1, SMIM24, SNUPN, SNURF, SNX13, SNX19, SNX3, SNX4, SNX9, SORBS1, SORL1, SOS2, SP140, SPA17, SPAG11B, SPANXC, SPARCL1, SPATA22, SPATA24, SPATA3, SPATA31A6, SPATA31F1, SPDYE3, SPEF2, SPEG, SPEN, SPHKAP, SPINK5, SPMAP1, SPMIP4, SPMIP7, SPO11, SPRR1A, SPRR2E, SPRR3, SPTA1, SRD5A3, SRPX, SRRM2, SSRP1, SSX2IP, STAT3, STAT4, STAU2, STK32B, STMP1, STPG2, STX18, STX19, STX2, SUGT1, SULT1C3, SUOX, SUPT16H, SUPT6H, SVIL, SVOPL, SYMPK, SYNE1, SYNE2, SYNPO, SYPL2, SYT13, TAB3, TACR3, TAF3, TANC2, TARS3, TAS2R19, TAS2R43, TASOR2, TAX1BP1, TBC1D23, TBC1D2B, TBC1D32, TBC1D7, TBC1D9, TBL2, TBR1, TBX15, TBX2, TBX3, TBXA2R, TC2N, TCEAL9, TCERG1, TCF20, TCF25, TCF7L2, TCOF1, TENM1, TERF2IP, TERT, TEX13A, TEX15, TEX55, TG, TGIF1, THAP4, THEMIS, TIA1, TIAL1, TIGD6, TIMD4, TJP2, TLK1, TLK2, TLL2, TLR3, TLR4, TLR7, TLR8, TMEM128, TMEM14B, TMEM163, TMEM176B, TMEM216, TMEM247, TMEM63C, TMEM69, TMPRSS13, TMPRSS3, TMPRSS6, TMPRSS7, TMPRSS9, TMTC3, TNFRSF10A, TNFRSF9, TNFSF18, TNIP2, TNKS, TNPO1, TNPO3, TNR, TNRC6A, TNRC6B, TNRC6C, TOM1L2, TOP1, TOPAZ1, TOPBP1, TOX2, TP53, TP53BP1, TPO, TPP2, TPR, TPRG1, TRA2B, TRABD2A, TRAF3IP2, TRAPPC8, TRIM16, TRIM32, TRIM46, TRIM55, TRIM58, TRIM62, TRIM74, TRIML2, TROAP, TRPA1, TRPC1, TRPC5, TRPM3, TRPM7, TRRAP, TSHZ3, TSPAN15, TSPAN5, TTBK1, TTC14, TTC23, TTC27, TTC3, TTC5, TTN, TUBE1, TUFT1, TUSC3, TUT7, TXNL4B, TYRO3, UACA, UBASH3B, UBE2Q1, UBE2U, UBQLN4, UBR2, UBTF, UCMA, UCP3, UEVLD, UFL1, UGT2B4, ULK4, UMODL1, UNC13C, UPP2, USF3, USP16, USP19, USP24, USP34, USP37, USP42, USP43, USP48, USP49, USP5, UTP23, UTRN, VCL, VEZF1, VPS13A, VPS13B, VPS13C, VPS13D, VPS35L, VPS36, VPS37B, VRK1, VRK2, VSIG1, VSIG10, VSIG4, VSTM1, VWDE, WARS1, WASHC5, WDFY3, WDHD1, WDR3, WDR35, WDR62, WDR89, WDSUB1, WEE2, WFS1, WIPF2, WNK1, WNK3, WWC1, WWOX, XIRP2, XPO7, XPOT, XRN1, YARS2, YBX3, YEATS2, YES1, YTHDC2, YY1AP1, ZAN, ZBP1, ZBTB41, ZBTB44, ZC3HC1, ZCCHC4, ZCWPW1, ZDHHC11B, ZDHHC15, ZDHHC17, ZDHHC2, ZFAND4, ZFHX4, ZFP64, ZFP82, ZFP91, ZFX, ZFYVE16, ZFYVE26, ZGRF1, ZHX3, ZMAT3, ZNF157, ZNF174, ZNF2, ZNF208, ZNF221, ZNF235, ZNF236, ZNF256, ZNF274, ZNF317, ZNF333, ZNF415, ZNF418, ZNF430, ZNF431, ZNF443, ZNF460, ZNF483, ZNF486, ZNF540, ZNF543, ZNF546, ZNF573, ZNF615, ZNF644, ZNF680, ZNF701, ZNF710, ZNF716, ZNF729, ZNF778, ZNF821, ZNF831, ZNF835, ZNF836, ZNF91, ZRANB1, ZRSR2, ZSCAN2, ZSCAN31, ZSCAN4

Column: can-21-2556_supplementary_data_suppst.xlsx-ST9_-WntvsPI3K_per_patient-Genes_in_Wnt_signature
Caption: Click here for additional data file
Genes (41): ADAM17, AXIN1, AXIN2, CCND2, CSNK1E, CTNNB1, CUL1, DKK1, DKK4, DLL1, DVL2, FRAT1, FZD1, FZD8, GNAI1, HDAC11, HDAC2, HDAC5, HEY1, HEY2, JAG1, JAG2, LEF1, MAML1, MYC, NCOR2, NCSTN, NKD1, NOTCH1, NOTCH4, NUMB, PPARD, PSEN2, PTCH1, RBPJ, SKP2, TCF7, TP53, WNT1, WNT5B, WNT6

Column: can-21-2556_supplementary_data_suppst.xlsx-ST9_-WntvsPI3K_per_patient-Genes_in_AKT_signature
Caption: Click here for additional data file
Genes (99): ACACA, ACTR2, ACTR3, ADCY2, AKT1, AKT1S1, AP2M1, ARF1, ARHGDIA, ARPC3, ATF1, CAB39, CAB39L, CALR, CAMK4, CDK2, CDK4, CDKN1A, CDKN1B, CFL1, CLTC, CSNK2B, CXCR4, DAPP1, DDIT3, DUSP3, E2F1, ECSIT, EGFR, EIF4E, FASLG, FGF17, FGF22, FGF6, GNA14, GNGT1, GRB2, GRK2, GSK3B, HRAS, HSP90B1, IL2RG, IL4, ITPR2, LCK, MAP2K3, MAP2K6, MAP3K7, MAPK1, MAPK10, MAPK8, MAPK9, MAPKAP1, MKNK1, MKNK2, MYD88, NCK1, NFKBIB, NOD1, PAK4, PDK1, PFN1, PIK3R3, PIN1, PITX2, PLA2G12A, PLCB1, PLCG1, PPP1CA, PPP2R1B, PRKAA2, PRKAG1, PRKAR2A, PTEN, PTPN11, RAC1, RAF1, RALB, RIPK1, RIT1, RPS6KA1, RPS6KA3, SFN, SLA, SLC2A1, SMAD2, SQSTM1, STAT2, TBK1, THEM4, TIAM1, TNFRSF1A, TRAF2, TRIB3, TSC2, UBE2D3, UBE2N, VAV3, YWHAB
